Paper: PMC9530266
Gene lists read by software from the paper's tables and supplementary files (Rummagene). Names were converted to human gene symbols, whatever the organism studied; row order is not kept.

Column: Table_1.XLSX-CaP_vs_control_FC_1_5-Gene_Symbol
Caption: Click here for additional data file
Genes (883): FAM20C, FZD7, RNF212, KANSL1L, MARF1, PGLS, ZCCHC2, ARHGEF10, CEP83, PI4KA, RHOBTB2, STK25, MTOR, SLIT1, RPGRIP1L, PSTPIP2, PCDHB8, NEO1, MYO5A, DHRS12, LARP4B, DNAJC28, TMEM117, GNG10, NUP107, PECR, BCL2, NINJ2, CEP78, ENC1, VEPH1, AKAP12, ARMCX5, DEPDC5, OR2T3, POP4, ATXN7, SMARCA4, CPEB4, FLVCR2, DPH6, CEACAM19, TCP11L2, KCNMB4, MID2, NUP155, UNC93B1, USP50, MAOA, TRAF7, DEPTOR, HPS1, KGD4, RBPJ, GTF2E1, ATG4B, BLTP3A, STAU2, DLG5, FNIP2, RBMS2, ELOB, OAS2, PNPLA4, LYNX1, PHF23, FUNDC2, FAIM2, ZNF660, GABBR1, ZNF623, RIPOR2, LRRCC1, TAS2R19, PSG5, EXOC3, MTX3, TMEM130, USP24, LCE5A, EHD3, PHIP, HK3, MYOZ1, FUT5, PI4KB, ARHGEF25, SNRNP48, CASKIN2, KAT7, TMEM176A, ZFP14, FHIT, SPRTN, FBXO27, DYNLT2B, IFT57, CBY1, CALHM2, AGL, ZDHHC17, CWF19L2, TCAIM, DHRS7B, PRKCI, VPS13D, SH3BP4, ARHGAP17, MIS12, CPA4, BTG2, CD5L, MRGPRD, NDUFAF8, ACTB, ID3, ZNF287, SUGT1, ZNF462, RNF213, ANKRD37, TTLL4, ARHGAP28, CDC42BPB, AP5M1, PNPT1, CHORDC1, TWIST2, ZKSCAN7, NKRF, ME1, C14orf93, RASSF3, DVL1, ACSL1, DHX38, C5orf22, DCUN1D1, ZKSCAN5, MRPS11, UBP1, RAP2C, DNM2, MT1A, MACROH2A2, APBB1IP, AIMP2, GSTZ1, E2F3, PUS10, SIRT6, TMCO4, CSRP2, CCDC148, CASQ2, NAA10, PIGF, RSF1, ARSJ, FXN, ANKRD50, SUN1, DENND2A, ABR, SIX1, TXNDC15, FAM151B, ZNF35, ZFHX3, CALML6, PHLDB1, KRABD2, APIP, DAB2IP, ABHD17B, SOX10, MYOM1, PLAT, KCTD13, PXMP2, AGT, BAD, ZNF395, DPYSL3, ORAI1, PPFIA1, LACTB2, LRRC69, GPR180, AIP, TUBGCP5, DCLK1, ERF, MATN3, ARMCX5-GPRASP2, PRDM1, ZNF580, TAF7, SLC4A4, MITD1, RABL3, EPSTI1, MMP16, ARL15, KRTAP5-2, DUSP14, SPEF2, LMOD1, TLL1, TDRD6, POPDC3, KCND2, TMEM192, BLOC1S1, PRKCA, ABCA6, SLC25A19, C1QTNF7, MANSC1, FKBP5, CYRIA, FAM13C, GAL3ST4, NPRL3, KRTAP2-3, NTRK2, PKD1, NAALADL1, ANKRD13A, CTNS, ATR, FMOD, OSBPL3, MERTK, LHPP, ATRNL1, MRPS28, ETV5, TRIR, ARHGEF28, NPLOC4, PALB2, CAT, TCP1, CCDC85C, COQ8B, YEATS4, FAT4, CACNA1H, DTNA, ZNF318, CHFR, COL11A1, GTF3C1, TMX4, APBA1, BEND5, TMEM64, BMPER, SP2, DNM1L, STIL, HSDL1, CHN2, PRMT2, CD58, BCR, LRSAM1, DBNDD2, DAG1, CCDC74B, TMEM154, OTUD7B, ZFAND4, IRF2BP2, SAXO2, NETO2, PSG9, SLC9A6, STEAP1, RCAN3, OPN3, GEMIN6, TRAF3IP3, SNX30, COX4I1, GTF2H4, ELL2, ZBED5, UBE3C, MRPL22, PPP1R15A, DHX35, DHX33, HMBS, ASGR1, ZNF229, USP34, KLHL13, FAM89B, TTYH1, TBCCD1, RRAGD, SAMD8, PACC1, CHEK1, MUSTN1, KBTBD12, NPR3, IFI44L, BCAR3, HACD1, PRDM15, PCBP3, PYM1, DGKA, ARL6IP4, OTUD1, RPS6KA6, PLEKHM3, ZCCHC10, SLC29A1, ACYP2, ADGRA2, ITGA7, MFAP5, RDH5, EMD, MRPL14, ANAPC2, SDHAF4, SLC25A14, WDR5B, MTX2, IQCF3, SALL4, PSKH1, ZBTB4, GMEB1, HPX, STC1, EOGT, SIPA1L1, SERPINB9, RPTOR, PIH1D1, PFN2, RGS4, FOXN3, BHLHE41, PLCL1, FILIP1L, DCPS, KPNA3, FAM89A, TGIF2, CALHM5, PCDHGC3, PJA1, SH3BP2, SDC4, KMT2B, AEN, SERAC1, NCOA4, DLAT, SLC25A23, ACOT8, PRKDC, PLCB4, MYO10, FGGY, IDE, R3HDM2, ADA, RAB32, FGFR1, KLF5, TBCC, EPM2A, LRRC39, CEP97, CHD3, CDADC1, BTD, SLMAP, PPP1R12B, UBE2S, PGAP2, ZNF286A, ENSA, TPD52L1, PGGT1B, MAP1LC3B, RLIM, PTPN5, KLF11, RILPL1, GFM2, DIP2B, FAM32A, PI4K2A, LIAS, IFI6, MICAL3, AMFR, TYRO3, ZNF410, IFIH1, GRPR, TSEN2, RCL1, UPK1A, WDR7, ZBTB11, NLGN2, LAS1L, SYNGR2, H2AZ2, PGAP6, PPP1R3B, SEPTIN11, LIN7A, NLGN1, VLDLR, DCLK3, JAM2, NOTCH3, ETFDH, P3H2, GMNN, MIPEP, FKBP15, MIMS1, ZNF578, CRTC2, RFLNB, CLP1, MRPL13, ABCA9, MRAS, PATJ, PBX1, PAGE5, PSG3, ZBTB5, ING3, PDCL3, GLIS3, MOCS1, MMP1, TTF1, MIF4GD, XPNPEP3, HEYL, TNFSF12, GAMT, ROR2, PROSER1, BRDT, GBP2, S100A13, IFT74, TMEM61, KCNK15, SH3PXD2B, CRIP1, NDUFA7, KLHL29, BTBD8, NEK11, PDK3, MYLK, ARRB1, SHTN1, LRRC8A, TGFBRAP1, QDPR, TTC33, NYNRIN, ACMSD, UBXN6, MFSD6, NDN, SLC25A52, SUSD6, TBC1D22B, KRTAP12-1, ATP5ME, ISYNA1, REEP3, CRHBP, ZNF25, HYOU1, LONRF1, TENT5A, TM7SF3, SMPD1, BFSP1, PSMA3, AKR1B15, SPOP, SEC24C, CCDC40, EP300, IGSF10, DENND5B, GRAMD1B, FIGN, SAP130, TMEM119, LRIG3, ATP6V1B1, AJAP1, SLC38A11, ACOT13, NRSN2, OLFML1, CDS2, SNX32, UNC50, CNN1, ACAD10, UBE2R2, FOXO1, TET1, TTL, PCGF3, USP9X, MARCHF9, C5orf15, DEAF1, HPCAL1, HDAC11, TNFAIP8, MX1, MAN2A2, ZNF593, SNTA1, DNAJC19, CILK1, OPA3, H1-2, SERGEF, ID4, ZNF827, AGTR1, KLHL9, SH2D4A, STEAP1B, CDC23, PRDM6, JHY, ABCB5, WASF1, CYP2U1, MGME1, AKR1C2, USF2, PDE8A, PATZ1, TCP11L1, TMEM41A, CENATAC, C8orf48, PLXDC1, TAS2R10, PTGDS, STX11, SLC14A1, TBL1X, BCL2L12, SRP19, PARP15, ZDHHC21, NOAZFP, ANP32D, MRPL12, LAMB2, FAM117B, URM1, PIEZO1, H2AC15, PDP2, SENP5, MYL4, MAN1C1, MAMDC2, JAK1, AKNA, COL14A1, KIAA0232, GOLGA8N, TCTN1, TP53TG3D, TMA16, MAF, MRPS9, CEP63, ETV1, CDKL1, PRAG1, DIXDC1, UBAP2, TSHZ3, BBLN, RASAL2, HYKK, BAMBI, MATCAP2, SLC25A48, SLC16A11, MRPL39, H1-5, SASS6, MYRF, LYST, UBE3A, LMTK2, PLCE1, SRPX2, MIDEAS, MTMR1, ANKH, GTF3C3, KIF5B, CHML, CDKN2AIP, RSPH3, MT4, PYROXD1, PLCD3, ASAP2, MOSPD1, PRKAG2, PIANP, PLK1, PINK1, BACE2, ALG10, RSPO3, H2BC11, FBH1, COX7A1, ANKRD29, CHCHD7, ZNF691, MTM1, COA3, LAMA3, TET3, HSPA1A, CNTNAP1, MEGF9, PRELID3A, CCDC71, NDUFS4, SLC6A6, KMT2A, HCFC2, PALM, FLRT2, TCF7L1, CGREF1, NFXL1, CSN2, GSDME, TENT4A, DCBLD1, ABCB10, AR, HERC5, SLC16A2, STIM1, CBL, UBE2D1, HYAL1, ASAH2B, INAFM1, LIMD2, COL16A1, NHS, CENPW, INO80D, ADGRL3, HSD17B2, TBL2, RASSF2, GRAMD2B, SCGB1D4, UQCC2, LMO2, STIM2, CLOCK, PRUNE2, LMO4, UBALD1, TTLL12, PRKAR2B, ANPEP, LGI4, CCDC51, GLCCI1, TRAPPC2L, CCDC30, BACE1, EAF1, OSBPL9, TGFA, ACTG2, KDM6B, MBLAC2, ZNF514, SCD5, TAC4, PRICKLE1, BBC3, SSPN, CETN3, ARMC8, TDP2, OBSL1, FBXO33, TMEM200A, CYB561D2, TMEM237, KANK1, ATP6V1C1, TRMO, HSF2BP, MRPL48, CDC40, ALMS1, REEP2, PAMR1, PDK2, AP1M2, TSPAN18, PCNX3, SNX12, MT3, PARP4, NCBP2AS2, CCM2, SPIDR, KAT6A, ID2, DNAJC30, MLXIP, SUCLG2, IGSF6, TM4SF1, TMEM116, ANKRD44, ZMAT2, LST1, ABL1, SLC2A12, TGFB3, RCBTB1, MAGI2, RPP21, CLTCL1, ZBTB43, TCHP, ZNF888, GEM, LRMDA, PDE4DIP, STX7, TMEM97, TTC7B, PYCARD, PPFIBP2, RASGRP1, IL6, ALDH1A1, DDAH2, THAP11, KCNJ8, SORBS3, ACTL7B, PLEKHA8, MAP2, INTS2, FURIN, ARHGAP44, NPR1, MTMR9, KIAA2013, RNF144B, INA, SLC29A3, PDLIM3, H3C7, PLN, BOLA2, CDKL5, BRAP, TACC1, PPP2R1A, IVD, PDE10A, RAB33A, ZMYM3, ACKR3, INPP5F, TRPC4, TUBA4A, ARPC5L, B4GALT6, FXYD1, ZNF277, CDYL, SORBS1, SAMD3, TCEAL3, MICALL1, UBXN7, MYH11, PBX3, FABP3, SDHC, TRHDE, ZNF416, ADORA1, ATXN7L3, SLC44A3, BMP6, SMIM10L2B, FOSL1, DENND6B, PCDH1, TBC1D31, UNC5C, ANOS1, TLN1, OR9G1, CACNG7, H2AC8, MARVELD2, SERPINI1, CPXM2, WDR48, PSG2, ANKRD6, RPS6KA4, ERI1, SPRY1, ZNF468, OSCP1, CDKN2C, KIF16B, GPR63, TENT5C, SDHAF3, TEX2, RAB23, GARNL3, VPS37B, ATP23, TFAM, LCOR, TTC28, SPICE1, SMG7, MSRB1, FASTKD1, DYNLL2, C18orf21, KRT33B, KCNAB1, LYAR, SLC6A8, PRKCZ, SPHK1, SPAST, MRE11, CHCHD10, TTLL7, PFKFB2, KIT, CDK5R2

Column: Table_1.XLSX-OM_vs_control_FC_1_5-Gene_Symbol
Caption: Click here for additional data file
Genes (1499): DDIT3, H2AC4, SPART, NPIPB6, FERMT2, TIMM17A, HACD1, ATP9B, EVC2, HEATR6, SLC24A3, ZNF608, ANKAR, GLRB, FPGS, FLT1, SARM1, UGCG, C1GALT1, PLN, SH3BGR, NREP, OR1L8, MPDU1, CXCL16, CDX1, APCDD1, PRR3, TAS2R31, VAMP1, PKD2, RALBP1, METAP1D, ZNF580, ACAN, LRRC3C, CYP7B1, SLC60A1, ANKRD53, SERPINE2, SP140L, ZNF560, CAMK2N1, OR10A6, VSNL1, LACC1, ALKAL2, METTL17, RAP2B, ZSCAN5A, SLC4A7, RTKN2, COPZ1, PRMT1, COMMD9, SEMG2, HTR5A, ORC2, SLC38A11, DIS3L2, PTGFR, PRC1, ETV5, RRAS2, IPO5, ANKRD1, PSMB1, MRPS16, ADAM20, CXCL12, IGFBP3, SMIM10L2A, DENND10, OLR1, LMF1, TUT7, SFMBT1, IFI16, ZNF132, LOXL4, ALPL, UNK, SREK1IP1, SSBP3, SSB, ZNF195, SLC10A5, EIF5A, FLT3LG, KIR2DL4, ZNF385D, RYBP, OLFML1, SYS1, TMEM208, DPYSL2, TIMM22, OR2T3, ALCAM, SGCD, SCG5, RAC2, OR1E2, SULF2, SMAD5, EOGT, ZNF26, GPX1, CLSTN2, CTSD, ANKMY1, INSYN2A, ANKS1A, ERBIN, HAPLN3, NXPH4, RPS6KA2, ATR, ADCY4, TBC1D15, SPTY2D1, AP1S3, FSHB, PLAU, DIAPH2, RERG, IMMP2L, DCBLD2, L3HYPDH, CDK20, HTR2A, ZNF682, LRP6, DUSP14, PER3, SHMT2, CISD1, SLC1A1, SPIRE1, RPL34, CMKLR2, MAP3K7CL, KIF1C, GRIP2, AOX1, LSM10, SLC16A1, SFI1, KHDRBS3, ENKUR, SRPX2, FILIP1L, ATP5MF, CDKL1, FCGR2A, GDF5, STAT1, ULK4, SH3D19, RFTN1, CCNI, SULT1A1, DTNA, EIF3F, ALKBH5, HSP90AA1, UBA7, FAM13C, PCGF1, LSM2, PHF1, BOLA2B, OGDH, DCXR, SEMA3D, TUBB3, CSRNP2, IARS1, ANGPTL1, EDEM1, GCLM, MTHFD2, FAM110B, ISY1-RAB43, PHKG2, SPCS3, RIPOR2, CACNA2D1, YPEL4, ALDH1B1, INSIG2, ATP10A, SYT1, ACY3, RPP21, CDNF, CA12, FMNL2, SAMD3, RFNG, AMMECR1L, ENPP2, IK, CST3, LAMA2, KCND3, PRRT1, KCNK6, SORBS2, NCAM2, TRIM28, NFU1, CDC42EP1, CFAP70, PRRX1, NPIPB3, SLC35F5, AKR1B10, ANKRD10, TWSG1, RPS19, DNM1L, SLC7A1, PROS1, GPNMB, GUCD1, HYOU1, TSLP, ERMP1, TGFBR3, MFSD12, BOLA3, NR5A2, HACL2, RASA4, CRELD2, MIDN, TRPC6, OR5K3, NDUFS3, TRIT1, DHODH, PDE4D, VCAM1, FGF1, TARS1, COMMD6, CLTRN, LRIG1, ASIC3, ALG12, POGZ, PSMA1, CYB5B, MBD2, TXNDC12, ART4, ATP5MC2, OBSL1, IMPDH2, NSFL1C, ATP6AP1, OCLN, POU1F1, NUDT22, GNG11, CAVIN2, PAK1IP1, PDK4, PCDHB6, ERICH2, HIP1, STKLD1, TLE4, GAMT, REXO4, GLS, MED6, ITGA8, ELP3, EDIL3, DEFB105A, SLC6A9, FRY, CD63, FOXO1, SELENOM, SOX13, FMN1, CRNKL1, MAL2, TAS2R50, SLC35F6, INPP1, PDIA5, FAM86B1, PRR14, PELI2, PDK1, ASB15, IL6, PON2, M6PR, BEX1, B4GALT5, RAB30, BDKRB1, ZNF98, CEP89, PPTC7, PTRH2, COL15A1, TMEM91, SLC7A2, ME1, FN3KRP, ARHGAP42, RAB3IL1, FSD1L, BLK, SORT1, PRPF19, CINP, KLRD1, NTM, MED22, RAB11FIP1, SC5D, ACAP2, ZNF451, MYBPH, OPCML, AKR1B1, PSME1, S1PR1, SMC4, COPS3, ANGPT1, BHLHE40, GIPC2, SPDYE6, RIN3, OXSR1, FNBP1L, TM4SF1, SLC11A2, PALM2AKAP2, ABCA10, SNX9, GPER1, IGLON5, PTCHD4, ENG, CYSLTR2, SHCBP1L, PTGS2, WFDC1, DPY19L3, CD2BP2, LYPD1, ENDOD1, HSPA2, FRZB, UHRF2, RASSF5, RMND1, CDH19, STIL, SLC8B1, ALOX5AP, IQUB, IRS2, SLC2A3, INAFM2, NAALAD2, SECTM1, NTAN1, HMCN1, NDUFA13, PKIA, PSMB9, ADAM32, GSG1, GPM6A, EPHX1, EGR1, DOCK7, SPRYD4, STX12, EFNB1, VLDLR, DLG4, PTCH2, BCAT1, BIN1, EPB41L5, PHLDA1, TMEM68, PRNP, SQSTM1, PLGLB1, GJA1, SECISBP2, NFAT5, CD207, POLD2, MCCC1, ZFYVE28, ASNS, GARNL3, HAUS1, ERP29, RFPL4B, LY6G5B, SMYD4, HINT1, ZNF141, NUP133, WDR54, EFHC1, OR2B6, DENND4B, COX7C, GGH, FAM120C, CLEC6A, MLH1, TAS2R19, L3MBTL1, ACKR4, DCTN3, HPRT1, ANXA8L1, GOLGA5, WNT8A, MAN2C1, ZNF780B, NEXN, MROH1, TMEM116, PAK3, ERI3, ITGA4, SAMHD1, NRM, NEK10, PITRM1, PRKCA, VPS72, FBXO27, PIEZO2, TNFAIP3, CHAC1, KRTAP2-2, COL8A1, STK40, HIPK2, PORCN, ELK4, IFITM5, TSC22D3, RTCA, PRPF18, EEIG2, LDB2, DCD, GINS2, TMEM200A, LDHC, RITA1, TGFBI, VBP1, CIMAP3, TIMM8B, PFN2, UBIAD1, GREM2, ZNF568, SLC48A1, CHN1, HSPE1, TMEM52B, ALDH2, IQCJ, LPCAT4, SYTL5, TNFAIP6, ZNF705A, PLPPR4, TMEM39B, ST7L, HERPUD1, UBE2E2, ABHD4, SCUBE3, ANKUB1, USP36, MACROD2, SACK1D, NTPCR, EMG1, BLM, GPRC5A, PER1, PPM1N, NSMF, HSPB8, DEK, CRIPTO, NRP2, ACER2, MIF, MPC2, TNFRSF12A, KREMEN1, KANK1, RPLP2, RDH5, IRF1, ST8SIA3, PLA2G4A, PLAC8, BRD4, GSTM5, PLK3, SAMD12, PASD1, NOMO1, TTLL7, COA1, EHD3, SPEF2, SLC38A5, NUTM2B, GTF2H2, ATP8B1, PRR18, PABPC1L, DNPEP, EIF4A2, RALGPS2, NARF, SLIT3, ATG16L2, AKAP8L, TMEM177, MIS18BP1, CHGB, TGIF1, FAM114A1, SCG2, SLC12A7, MYH2, CRY1, ANGPTL2, ETV2, RAB33A, PTPRS, OGT, ZSCAN18, APBB2, LYPD6, CHST15, PTK2B, PKNOX2, KCNMA1, AK5, LAMB4, G0S2, PRKD1, BMP10, SMAD3, PTMA, TMEM202, CAMKMT, THAP7, CITED4, TMEM14B, TOX, SURF4, SUSD2, FNDC1, ATP5F1B, MAX, LIMS1, MRPS27, PALLD, PIK3C2G, MICOS10-NBL1, PRAMEF18, FOXE1, ARL17B, LCE4A, ANKRD54, BTBD9, B3GALT2, TP53I13, TBC1D1, TAFA1, CLU, CDK4, MAPK10, CDC25B, CAVIN3, RNF24, SRGN, WNT5A, SPATA9, LRRC19, RPL11, RAB3A, OSR1, EIF3L, ZNF606, PQBP1, NFIA, GALNT15, PRR16, EDA2R, RGMB, PIR, IL18BP, DPP4, TCEAL3, STK17A, C2CD2, SEMA3A, TNFRSF11B, RNF187, TPI1, CARD16, H4C5, ACOX2, SP100, EXOG, PXDC1, QTRT1, HSD17B12, STAM, MAP3K8, H2AC20, TM6SF1, HSP90AB1, GPR63, ARL10, MATN3, ARAP1, ARSB, CERS1, DYRK2, ITGA5, KCNU1, LYNX1, TUBA4A, ZNF385A, NDRG1, ADAM12, USP53, EYA4, WTAP, BATF3, BNC2, ALDH1L1, CNOT10, FXYD1, RALY, P4HA1, RNF4, MKLN1, ZBTB5, TAS2R10, MOXD1, HDAC9, ADD3, KCNT2, MRPS18B, EPHA5, DGKD, AK7, IGF2, FMO2, GPR176, RPS5, PSIP1, ZHX3, NIN, ENOX1, LMOD2, MRPL2, DCAF1, TCEAL1, SIPA1L1, CLMP, FEZ2, GPRC5B, UBQLN4, RNF25, MEIOC, DEPDC1, ALG8, NCKAP5, PLEKHG2, PRDX5, P4HA2, NPIPB11, SLMAP, MAP3K13, OXNAD1, PUS7, MTA2, MORF4L2, MVP, ZNF233, TNFSF4, LYVE1, KCNK15, UBE2J1, HGF, HLA-DPB1, PGAM1, MMAB, COTL1, ZNF234, DBP, ARPC1A, CRABP2, TIGD2, ARL4C, IFRD2, ARHGEF9, SPICE1, H2AJ, YBEY, NEMP2, ATP1B3, MTHFR, GALR2, TAS2R3, DAG1, ITSN1, LMLN, RNF144B, APPL2, APOBEC3F, PTGDS, APOL1, COQ6, IDS, CLDN11, ID3, CST1, JAM2, NUDCD2, ASPA, TRIB3, DPYD, VTN, COL5A2, GPC4, STARD10, CIART, CACNB1, MAPRE3, VKORC1L1, CEACAM19, DUSP1, JUN, TBC1D22B, SNED1, AGMAT, RCAN1, RNF26, PLEK, LTBP1, UNC5B, RUNX1T1, ACBD4, ABI3BP, GXYLT2, GUCY1A1, TUBA1A, HLA-G, DEGS1, CERS4, RAVER2, SYTL2, MAP6, IFNB1, NIBAN1, PHGDH, GABRR3, YARS1, CEMIP, MAP1S, SPANXN5, TAMM41, NEGR1, POGLUT2, KCNIP3, NPR3, PTCD3, RAI14, SLC26A6, IFNE, TET3, GYS2, TMEM45A, MAPRE2, PLAAT4, BCL2L14, ACYP2, FST, DOC2A, GNPTAB, GALNT1, RNLS, POLM, FERD3L, GFOD1, ZNF548, ROCK1, PIK3C2A, SRGAP3, GOT1, STXBP5, CKAP4, WDR36, CCPG1, ADGRF5, INA, TP53, ZNF483, SCRG1, CIAO2B, RPL24, LAS1L, FSTL3, GRIP1, SMURF2, SHB, GTF2A1L, ARID3B, GNG2, CD44, CASTOR1, SPX, TUBE1, HSPA4L, MAPK13, SLC25A17, PRKCSH, SAG, GOLGA1, MMS19, GYPE, IL31RA, FAM162A, HDHD3, ZFP36L1, UGT1A1, HEY2, LGALS3BP, CERS6, STAC, AGTRAP, HMGA1, PER2, AP2S1, YAE1, PHACTR2, MTURN, PPM1K, PPP1CB, PRKAG2, STARD4, BIN3, PCBP4, TCEA3, ACTC1, FBLIM1, FIBIN, CPM, PTPA, RHBDD2, PBK, CLN6, MBD1, LRRN3, ST3GAL3, PIK3C2B, HHIP, KNSTRN, ELL2, APOOL, GADD45B, TAGLN2, RUFY3, CASP4, PXK, RD3L, CRISP1, ALKBH6, LPAR1, MTUS1, ZNF460, NPM1, MMP2, DOK5, ARHGEF26, RASSF3, SPECC1, DAD1, TBX20, ATP1B2, BCL3, ALKBH3, APOE, PSAT1, PRSS55, SPARCL1, PKM, MED1, BPNT1, ANKRD11, TRIM2, RINT1, NGRN, PDPR, H2AC8, PRKCH, IFT172, LGALS3, KRTAP1-5, SULT1C3, NOB1, KDM4B, SLC39A4, ZNF117, MEST, CKS1B, UBXN11, KLF5, FPR3, TSPAN12, NDFIP1, JAM3, SLC7A14, NQO2, APH1A, LARP6, TMEM164, SNX11, SERPINC1, SLC2A14, KXD1, DDX20, DCP1B, RNF182, ADAMTS15, BSCL2, CFHR2, INPP4A, SHPRH, RANBP3L, MAOA, SMAGP, H2AC14, JAK3, TIMM17B, LMNA, PLEKHF1, DALRD3, PAK1, TATDN1, FUCA2, CDH17, PPL, RNF112, CDH6, GALNT16, KLF9, MRPL21, BIVM, FYN, TPX2, SLC3A2, CRYGB, SLN, DESI2, MED24, PGAP2, CFH, PYCR2, ZBTB47, NDUFA11, GLS2, B9D1, DEFB103A, CTHRC1, CRLF1, ABCG2, TMX2, GNL2, ZNF76, OMD, CPA1, NR1D2, ITFG1, MAF, TBX18, ROR1, DMD, CTNNAL1, TMTC3, RPL30, ARID5A, TRIM45, QPRT, SLC25A23, POLR1E, ANKRD18B, RAB4A, DNAH14, CIC, DENND6A, TMEM185B, MDM4, ADH1B, SDR42E1, GAS6, PAPPA2, NRG4, HAX1, ATG2A, GGT5, CBR1, MARCHF3, RBPMS, NELFE, FAP, PCBD1, LY96, PRDX1, NOL9, IGFBP5, ITGAV, FAM47C, TRMT13, NUTM1, NR3C1, TRPM3, TP53I3, KIFAP3, XAGE5, RHOJ, COL5A1, SYNE2, CYFIP2, LRRC63, PEPD, CEBPG, RCE1, NDUFB5, GDF15, TSHR, NDUFB4, TCEA1, SUPV3L1, KCNIP2, NDUFA10, OR4M1, KCTD16, PDE4DIP, TPPP3, SLC7A5, PSMB3, DNAI3, MYL4, ZFAND2B, RASAL2, MANEAL, NR1D1, BAX, LAYN, ARSG, SETD1A, OLAH, MSC, ATXN2L, ATG12, TEX2, SH2D4A, RAD1, DEPTOR, PAF1, BST1, SRPX, PTOV1, FAT4, TNFRSF1A, SEMA7A, STAT4, PLPP3, JRK, CNOT9, HACD2, SIGMAR1, MT2A, PYGM, CUL9, IDO2, PRKAR1B, SIN3A, STARD9, CLDN12, SPATA31D3, PYGO2, CTSK, RFTN2, RBM26, PAX5, TEF, DCSTAMP, NEFM, ERF, NRSN2, COXFA4L2, TOMM40, ANO8, SLAMF6, MTF2, GDI2, CMTM7, PWP2, SORBS1, ITGB8, RAPGEF5, CLGN, LDB1, LCT, CBLB, TRIM39-RPP21, BCL2L11, NSA2, SERPINA12, MBNL2, VDAC2, WFDC6, SELE, PGD, TC2N, MKNK2, COPS7B, ASB5, SLC14A1, CLIC2, ADARB1, DAB2, NHERF1, HACL1, SLC36A4, SUOX, ALDOA, ING2, ZSCAN31, CPA4, MS4A12, C5AR2, PIK3CA, CARS1, IL17RD, DAW1, KLHL30, SAMD9, ARMC8, RDH11, TCEAL6, TPTE, GABARAPL1, CBLL1, TCEAL4, TACC1, ABHD17B, DEFB1, DIO2, DDX5, ADAMTS2, NRG1, UROD, ZNF24, SCGB2B2, UBOX5, MYO6, RRH, RUSC1, TMEM178B, GAD1, ZRANB1, OSGEP, OLFM1, SLC45A2, LIPG, ZNF493, IPO4, PRKAB1, ERRFI1, CRYBA4, WDR41, ACTR10, DPYSL3, WASHC1, DCUN1D3, CRISPLD2, SLC39A10, KIF26B, TKT, ATP6V0D1, VAMP2, TMEM234, STEAP2, HEBP2, AARS1, ST3GAL6, RNF220, ZBTB16, RCAN2, UGT3A1, PCDHB5, G6PD, STK32A, AEN, TTN, LTBP4, LAMTOR4, LMOD1, DNAJB4, NQO1, MEF2C, CMBL, MFAP4, PLAUR, RABL2A, RASL11A, NDP, ADRA1D, CLN8, ALG14, BNIP1, TUBA1B, BMP4, CYP4X1, DPY19L1, NAP1L5, DCUN1D1, LUM, POLR2I, GOLGA8O, NUP37, TUBB8, ELOVL1, PTPN12, FBXL3, RSL1D1, ADGRE2, IFI44L, EZH1, SLC35A3, FABP5, FBXO44, BABAM2, CTPS1, SIAH3, KCNQ5, ZNF154, MYOZ2, ITFG2, ACSF3, CD5, NDUFS8, TUBA1C, SLC6A1, FOXP1, SLC2A5, BAG6, FHL5, POU6F1, ACTG2, FBN2, AREG, GNB4, ABCA7, SEC22B, PAICS, MARK3, TCF4, IRAK3, CCS, GGCT, RAD9B, PCDHB11, CRHBP, SCPEP1, PSMD3, REEP6, COPS7A, PHB2, ERAP2, PRXL2A, HIGD1A, STK39, ZNF773, SMYD5, LPIN1, SERTAD2, ESYT1, CABLES2, PIK3R1, FAM228B, TXN2, IL17RC, FAM227A, WNT8B, KLRG1, PARD3, PPP1R14A, ANO4, FKBP5, EXTL3, PSMG2, PLTP, CDK1, LRRC8B, IL18, CUTA, PDE1C, ATG2B, MX1, GDF2, MBOAT7, LYPLAL1, TRNP1, DPCD, KIF24, POPDC2, PFKP, RHOBTB3, RAD9A, SLFN5, PGAP3, ZMAT1, MT-ND6, MEF2A, NPBWR2, RIC3, HPGD, NLRP10, INPP5B, AQP1, BACH1, RASSF4, ARHGEF2, PODXL, ZBTB32, CHM, CPZ, BMP6, PFDN6, COX10, KRT2, RABEP1, PLXNC1, KAT6B, HPS5, ELN, FAIM, ERCC6L2, STX7, ITIH5, RTN3, CYP1B1, OR1L4, COL14A1, PPP1R17, XPC, KLHL24, ARFIP2, IGFBP2, MYOF, HAS2, LRRC8C, MED28, CBS, KRT84, PREPL, XPOT, TFPI2, MXRA5, ME3, ADI1, FAIM2, MMP1, IGSF8, CLIC6, HELZ, FJX1, EIF6, MRPS25, CORIN, AVIL, MFAP3L, ABCA9, CYTH3, SLC7A11, ADAMTSL1, EIF3K, FXYD5, CALCOCO2, ZFAND2A, KITLG, MAMLD1, SYT11, NPIPB4, CTNND1, AARSD1, FAAP24, NR1H2, ACVR1C, MPLKIP, ZNF667, TNP2, AGT, RPS28, LYZL4, S100A16, KRT8, HOMER1, CREG1, LCE6A, PGS1, PTGR1, EPB41, NFYB, HEXB, SPATA13, PTK7, SOD3, PCIF1, E2F7, RBBP9, GALNT12, BCAM, ECHDC3, ZNF546, LMO3, CDC26, TMT1A, SOD2, SOCS2, CLINT1, EGR2, TMF1, WDR74, GTF2IRD1, CD81, DYDC2, TNFSF13B, POTEB2, APOBEC4, MS4A18, NADSYN1, CSGALNACT1, SMIM19, ANK2, ZNF69, GPR174, DSP, KLF13, ZDHHC17, GCLC, DSTN, RGPD2, GABARAP, GDAP2, SLIRP, SLC1A5, GTF2B, S100A14, SESN2, TRIM40, SERPINA9, OAF, HSPA9, ALDOC, DPF2, H2BC18, SRY, NID1, CFB, SV2C
